Paper: PMC6156606
Gene lists read by software from the paper's tables and supplementary files (Rummagene). Names were converted to human gene symbols, whatever the organism studied; row order is not kept.

Column: 41467_2018_Article_6407.nxml--Identified_proteins
Caption: expressing FLAG-REV7 with anti-FLAG antibody. Mass spectrometry analysis revealed that two proteins, FAM35A and C20ORF**1**  Peptide number identified by mass spectrometryMockREV7FAM35AC20ORF196REV3LPOLD2POLD3RIF1
Genes (6): MAD2L2, POLD2, POLD3, REV3L, RIF1, SHLD2
